Source: Rummagene, which extracts columns of genes from supplementary tables. Genes are given as human symbols even where the study used another organism, and not in the table's order.

Genes (23): ADAMTS16 BSND CELSR2 CXCL12 DMRTA1 ESR1 F13A1 F7 GCLC GCLM IRX1 ITGB3 KCNE2 LGALS2 LRP8 LTA MIA3 OLR1 PCSK9 PHACTR1 SMARCA4 TNFSF4 WDR12
Column: Table_4.csv--SeedGenes
Caption: (2) 2,175 lncRNA-protein interactions involving 1235 lncRNAs. The MI seed genes are included in **Supplementary Table S4**  Set of 27 known disease genes for myocardial infarction for use in seeding a random walk  Click here for additional data file

Genes (229): ACLY AGO2 AHCY AKTIP ALKBH5 AMOT ANXA2 AQR AR ASCL2 ATF4 ATM ATRX BCL2L1 BDH2 BDNF BMP4 BRCA1 BRD4 CACNA1C CAMP CAPRIN1 CARM1 CBX7 CCL5 CCNE1 CD81 CDC42 CDK6 CDKN1C CDKN2A CDKN2B CEBPA CEBPB CELF3 CLN6 CLOCK CREB1 CREBBP CTCF CTNNB1 DFFB DGCR8 DHRS4L2 DHX58 DLX1 DNMT1 E2F1 EAPP EED EGLN1 EHMT2 EIF4A3 ELAVL1 EP300 ETS1 ETS2 EWSR1 EZH2 FCGR2B FGF1 FKBP5 FLG2 FOS FOXA2 FUS FXR1 FXR2 G3BP1 GADD45A GDF15 GLI1 GSK3B GTF2B H3-3A HEY1 HGF HIF1A HNRNPA1 HNRNPA2B1 HNRNPC HNRNPD HNRNPU HOXA11 HRH3 IFI44 IFNG IGF1 IGF1R IGF2 IGF2BP1 IGF2BP2 IGF2BP3 IGFBP1 ILF3 INS JARID2 KCNJ8 KCNQ1 KDM1A KEAP1 KLF2 KLF4 KMT2A KMT2C LATS2 LIN28A LIN28B LTBP3 MAF MAFB MAP3K5 MAP4 MDC1 MDM2 MET MKI67 MMP14 MMP2 MMP3 MOV10 MYB MYBL2 MYC MYCN NANOG NEUROG2 NFE2L2 NFKB1 NFYA NFYB NFYC NONO NOP2 NR3C1 NUFIP2 NXF1 OASL OGT OSBPL5 PABPC3 PAX5 PCBP1 PCDH10 PCGF6 PHLDA2 PINX1 PKD2 POLR2A POMC POU5F1 PRC1 PRPF6 PSIP1 PSPC1 PTBP1 PTEN PUM2 QKI RAC1 RB1 RBM38 RCOR1 REST RNPS1 RPL22 RRM1 RUNX1 S100A4 SARNP SCAF4 SCGB1A1 SCPEP1 SCTR SCUBE3 SETD2 SF1 SFPQ SHH SMARCA2 SMARCA4 SNCG SOX2 SOX4 SP1 SP8 SPHK1 SRPRB SRRM1 SRSF1 SRSF2 SRSF3 SRSF5 SSB STAT3 STAT4 STAU1 SUZ12 TAF15 TARDBP TBP TBX21 TEP1 TERT TESC TIA1 TIAL1 TNFSF10 TNFSF11 TNRC6A TP53 TRAF3IP2 TSHR UPF1 VEGFA VIM WDR5 WDR82 WIF1 WNT5A WNT6 XRCC5 XRCC6 YAP1 YBX1 YY1 ZC3H7B ZEB1 ZEB2
Column: Table_1.csv--Gene
Caption: a high-quality and integrated database that manually curates all types of experimentally validated lncRNAs (**Supplementary Table S1**)  Dataset of lncRNA-protein interactions. Contains 391,791 interactions from lncRNAInter, NPInter, EVLncRNAs and starBas between 1,779 lncRNAs and 14,951 proteins  Click here for additional data file

Paper: PMC6646690
